Source: Rummagene, which extracts columns of genes from supplementary tables. Genes are given as human symbols even where the study used another organism, and not in the table's order.

Genes (9): EGFR, CCND1, HRAS, AKT1, MAPK3, VEGFA, HSP90AA1, MAPK1, MTOR
Column: ECAM2022-2198722.nxml--Target_name
Caption: degree is, the more important biological functions the node has in the PPI network (**Table 5**)  Docking score of targets with seven active ingredients (kcal/mol)AKT1EGFRMAPK1MAPK3CCND1MTORVEGFAHRASHSP90AA1

Paper: PMC8820855
